Source: Rummagene, which extracts columns of genes from supplementary tables. Genes are given as human symbols even where the study used another organism, and not in the table's order.

Genes (12): BRAF EP300 EGFR KRAS ERBB3 KMT2C PIK3CA NRAS FGFR2 TP53 PTK2 AKT1
Column: v1.xml-Table_2-Gene

Paper: PMC5991496
